Gene lists read by software from the paper's tables and supplementary files (Rummagene). Names were converted to human gene symbols, whatever the organism studied; row order is not kept.

Genes (1731): ANXA5, FAH, RAB1A, SETX, LMNA, SURF1, KANSL1, SF3B2, CLUH, ALPK1, SKP1, SH3KBP1, EXOSC2, TRMT112, GTPBP6, WASF3, TMEM116, TJP2, ACACB, EPPK1, SRD5A1, UBTF, CNTLN, SLC12A9, BTN2A1, AEBP2, NCS1, BMP1, NABP1, MAMLD1, C11orf58, AMPD3, COL12A1, MARCHF2, EDF1, HECW1, EIF3J, AKR1C2, MFF, COL5A1, WDR19, SYMPK, WASHC3, SCFD2, RPUSD3, DUSP23, VPS36, PDLIM5, PCDHGA5, SNRK, GSPT1, ANO10, SLC39A11, ACTR3B, TMEM45A, SFSWAP, FUBP1, EIF4B, PSIP1, ASXL1, POM121, COL14A1, NARS1, CLU, AGTR1, RPS4Y1, KANK1, MAP3K8, BRF1, TASOR2, ECSIT, NPAS2, MAPK12, MRPL23, PFKM, SUGP1, MYL6, PCK1, ANXA7, TRMT2B, ARID4B, KCNAB2, BLOC1S6, AKR1C1, SLC35F5, RHOA, RAB28, PALM, IDH1, ZSWIM8, NUBP2, ZNF362, NADK, POR, TTI2, SEMA7A, DECR1, OCRL, ATP11A, TOPBP1, CDK12, CCDC51, PRRC2B, ATP5F1C, LIPE, VPS51, PHTF1, LRRCC1, MST1, PRXL2A, PABPC1, RAN, COQ4, PRPF39, FAM50A, ITGBL1, SPON2, SSR3, COA1, AIMP1, BACH1, ABLIM1, POLK, SAMD1, SLC30A9, SYVN1, CDK19, CDIP1, ALG11, DENND2D, LAMP2, RBM26, MANEAL, DGAT1, HAPSTR1, FN1, BRME1, SERPINE2, AEN, SORD, SCYL1, ZNF706, TFDP1, SPEF2, TMCO4, NDUFV3, FKBP11, QKI, AKAP13, CAPRIN1, CTHRC1, STAMBP, CXCL12, AP2A1, FBLN7, WDR81, FCSK, SNAPC2, NOTCH2NLC, THEM4, ZNF496, PML, PRXL2B, PRR11, H3-3A, HOXC9, HIGD1A, TRAPPC14, DCLK2, RBCK1, INTS8, CEP15, MT1E, ZNF780B, SNX24, BCAT1, TMED7, SESN1, DERL1, RAD23B, ABCA1, MTRR, MRI1, ANGPTL1, NUDT16, PRUNE2, CACNB3, OPN3, ZNF160, NANOS1, PPCS, FAT4, AK3, CENPK, NOPCHAP1, ABL1, CEP170, PHYKPL, ARL2, LPCAT2, BCL9L, RNF213, TYMP, CANT1, ACVR1, CPNE7, CCN5, ZNF841, EIF1, HOXD8, MED9, SLC75A1, ZNF248, EFEMP1, ATOSA, B9D1, TANC1, ARHGAP29, MYO1D, PUS3, NDUFA5, NECAP1, LGALS3, PLEC, SRSF4, NMT2, NRM, RMDN1, ELAC2, CLASP1, LEPROT, SPOCD1, MTR, DBNL, EPB41L3, MIB2, GLOD4, GRB2, TPT1, DNAJB14, AGTPBP1, ZHX1, RBMXL1, COQ7, PIGS, UBE2G2, UNC119, LAMTOR5, CNR1, TTC13, ACTN4, PMM2, SMAD6, GINS3, ZWILCH, MOV10, ZNF385A, CALD1, GLUL, ESYT2, RMP64, ITCH, PC, WDR90, RRP8, TRPC1, CNTRL, ATP6V1G1, ZNF143, MRPL38, NTPCR, IL32, TMEM141, SNX1, OSGIN2, TMEM123, SCARB2, HARS2, SORBS1, NGRN, ANKRD35, UNC50, PTCH1, PSMD6, PSMA6, CASP8, GPI, EHBP1L1, PRKG1, TMX1, ZFX, NEXN, ZNF638, ERCC1, STK25, ZFAND2B, CNIH1, GBF1, SLC25A46, AP3M1, GANAB, DTX2, GPCPD1, CD34, MME, RAPGEF6, SUPT5H, DR1, KAT6B, TRNAU1AP, RTKN, TLR3, DDX24, RPS25, PPIL3, MEIS2, ORMDL1, ETFRF1, OCIAD1, UACA, SAMD12, THEMIS2, ZPR1, COX14, CLIC4, NAIP, NFE2L1, RCN1, ACTR10, PIAS1, UNC13B, SELENOT, KYNU, PITPNM2, PRMT2, FARP1, TSC22D3, PIGN, CYCS, NR1H3, RPS13, VILL, STIM2, HMGCR, ABHD17A, ATP6V1B2, COL6A3, TIMM17A, PLD3, B3GALNT1, SCYL2, STIM1, TFDP2, GSN, ERC1, MAFK, IFTAP, ZFYVE16, ECT2, RER1, MICB, ZNF549, LPIN3, YBX3, CDKL5, VCF1, PHAF1, PGGHG, CSNK2B, DDX39B, UAP1, KCTD3, HIRIP3, SIN3B, ANKRD10, ZNF423, BTBD9, GGA3, THRA, FOSL2, SEPTIN2, CRAMP1, IGFBP6, GNPTG, PDLIM7, SPHK1, SNRPE, EIF4E2, PAFAH1B1, FBXO11, PARP2, LDHA, MAPK8IP3, CAPS, ANLN, ACVRL1, NRP1, PMP22, DPYSL2, TBL1X, BAALC, ZC3H13, MARCHF6, DDX47, PDCD5, SLC7A6, HNRNPAB, RIPK1, PEX5, NT5E, XPO1, MBP, DYM, NOAZFP, NCAM2, AFMID, CEP57L1, SLC38A10, GOLGA4, GAS6, TAMM41, C1orf21, HELQ, TWF1, UPP1, GREM1, TTC28, DDX46, LARP7, CAVIN3, MGLL, EEF1D, VAMP1, NKAP, DIAPH1, ZKSCAN5, MROH1, BAX, HMGA2, SRP54, FBXL8, NUF2, PSMB1, DDIT4, ZNF106, SCARB1, ZBTB20, SNX5, ELK1, FNDC3B, DHX34, TPM4, HCFC1, GLRX, ACADVL, RAD17, WDR75, CIBAR1, RAB7A, RPS6KA3, ORC6, KANSL1L, KDM4B, IL16, SLC38A2, ACAD11, CSRP1, PRRT4, ZNF800, CC2D2A, SDR39U1, BCL6, THBS3, PSMC3IP, CLASP2, LSM5, RDH11, AURKB, SBF2, RBM23, KCTD13, MPC1, ZNF616, FKBP10, CD59, LDAF1, TBL1XR1, MXRA7, CTDSPL, DEDD, TMEM231, TSPAN3, MRNIP, LTAP1, COX6C, ZNF317, GOLGA3, ZNF79, NUDT5, SLC25A30, C9orf72, APLP2, FBXL17, DHFR2, POLR3D, FAM120AOS, SPPL2A, MBD5, NKTR, DDX27, BOC, BACE1, SAP30BP, MXD3, ITGB1, SRSF9, BRD2, AIFM2, ENO1, AHR, TRIM33, PREPL, SMG1, RFX7, RPS8, SEMA4F, FLNA, MEIS3, ZNG1B, FIP1L1, SLC16A9, RPS28, TGOLN2, RAB18, CENPC, COQ10A, NT5DC2, BCAT2, TFAP4, GLRX2, SRSF3, CD55, HDDC2, GULP1, DGKZ, SREK1, INPP5B, GPHRA, MTMR2, CCNG1, RUNX2, GPX8, SLC29A1, LUC7L3, DDX6, RBM33, HNRNPA2B1, METTL3, USF2, ZNF394, AUP1, BAG5, ADAT2, SIKE1, MAT2A, SLC3A2, SRPX, RASSF4, BCCIP, AGFG1, ZNF599, EXD3, ZCRB1, MIEF2, COL4A1, CARS2, RSU1, PSME3IP1, NCOA4, INTS11, ANKRD13A, HMGB1, MYBL1, ZNF829, ARHGAP28, EOLA2, ZZEF1, SPATA33, CYP4V2, ATF7IP, TMCC1, FNBP4, PLEKHH2, SZT2, MYO9A, TFPI2, HLCS, B4GALT2, MACROH2A1, DHRS7, GRIA3, ZNF646, ABHD3, SELENOI, HNRNPH1, RABGGTB, R3HDM1, ZBTB1, ZNF585B, ACSL1, RBM10, TUBA4A, PPP2CA, KIF21A, EMG1, PTPRG, ENPP2, CNPY2, ANKRD36B, GARS1, RELT, PDE4D, DNAJB4, SULF1, NAA60, ZKSCAN1, CBLB, GSE1, QPRT, DKK1, LARS1, MIS18BP1, ASB8, ZNF554, ZNF618, CDK2AP1, FAR2, SPTBN1, MRPL32, ATP6AP1, DGCR8, SLC25A37, SAMD4B, EIF2D, COX5A, ASNS, GFOD2, ASAP1, SPHK2, TAF1, DIP2C, CDC37, NME7, UNKL, SOD2, LGMN, ZFHX3, DNAJC15, PLEKHH1, IFT38, NFASC, PPIE, REPIN1, FBLN1, SAR1A, SLC8B1, ATP13A3, ZNF500, TMEM248, C19orf44, TSC22D1, MZT2A, SRA1, DCUN1D3, APTX, GNB2, WASHC4, AACS, ZNF528, MAP4K3, ADH5, PPARG, ADH1B, PKD1L2, MAEA, SPG21, KTN1, AHDC1, PCDHGC3, ZNF207, DYNC1LI2, FCRLB, CARS1, UNG, PTPRA, ZNF107, CNTNAP3B, ACOT11, ASPH, SCFD1, SLC20A1, TALDO1, DCLRE1C, SEMA3A, SCRN2, DCUN1D5, PSMA4, KDELR3, SMAD5, ORMDL3, F3, SRSF11, PKIG, TP53I11, PMPCA, ATAD2B, PCSK7, EIF4H, KAZN, TPM2, PTBP1, SLC20A2, ARGLU1, ZCCHC4, COA5, RPL37, RIC8B, ADI1, CHLSN, SPCS2, ACBD5, DMXL1, NDUFAF1, SLC25A3, RTTN, ITPRID2, LOX, CCDC136, PTPRU, TROAP, ABCC3, ACAP3, LHFPL2, ALG1, DOCK7, TMED2, MYO9B, FOXM1, HSP90B1, AKT1, INTS12, SF3B1, TLE3, AKT3, IAH1, ZNF845, BCL7C, GABPA, SFPQ, SSR1, SUPT4H1, PCNT, BLTP3B, TNS1, DENND2B, RPSA, NQO1, SLC35E1, CLPTM1, NPLOC4, SCAMP3, COG4, ZNF75D, RNASEH2B, HNRNPH3, RABGAP1L, SLC44A2, POLL, RSRP1, OGT, RNF103, ARSA, CTSO, CNN2, MCMBP, IFT80, CCDC82, DYNC2H1, LRCH3, PLSCR3, PIGO, RARG, KAT8, TRPM4, DOCK10, SRSF10, C1D, SLC1A5, GET1, OSER1, APOC1, FMN2, LAIR1, TMEM98, RGS3, ANKRD9, STXBP6, ATP2B1, CPEB2, ACCS, CAND1, TRAF5, ASAP2, TECPR2, TDRD3, ARID1A, CAPNS1, IHO1, NOTCH2, TCF12, RPL22, TMEM167A, VTI1B, ANKRD26, MCC, TM2D1, PLPP2, SMAD4, KDM6A, DST, KNTC1, SLC9D1, PLEKHA1, DNHD1, TEX10, SPRING1, TCF4, ABCC1, ACTN1, TXNDC5, DCLRE1A, HNRNPF, CNN3, BLOC1S1, RPL10, ADPGK, ENSA, EHD1, ANKRD54, ZNHIT1, SKP2, RNF111, NBPF26, TP53I13, VGLL4, CCDC9, SEPTIN9, IKZF4, RALGPS2, SSU72, PTPN2, DCAF13, TUT4, TPR, BEST1, GSTM2, DCTN5, POLR2J3, PARN, SLC35A2, BAG1, ZNF606, SH3BP2, SDHA, ZNF346, NUMB, KANK2, USP34, ADAMTSL4, TRIM22, S1PR3, MRPL19, NAMPT, SUCLG1, CDK5RAP2, CENATAC, H4C8, CMBL, SLC4A1AP, TSN, TMEM131, ZBTB21, CHCHD10, C1orf52, RRBP1, SEPTIN10, AMOT, RPL7, PIP5K1A, FGF7, RBM39, PRX, RSL24D1, PDCD6IP, CDC50A, DNASE1L1, ZBTB44, TTC3, C1S, FOXP4, NUDT9, SHMT2, TPP1, SPG7, ARHGEF16, ZNF75A, MCM3AP, SETMAR, ANKRD28, HNRNPA1, PTK2B, KRABD5, RAD51D, MRE11, NAV3, CD44, ARHGEF2, KHDC4, EBPL, CRTC1, ZNF561, CDK5RAP3, WDR47, CALM1, RASL10B, DDX19B, FGF2, GPATCH1, ALOX15B, GTF3C5, ZNF700, RPL27A, GORASP1, PRKAR1A, MTSS2, ADAMTS12, ARF5, SIVA1, SIGIRR, CCDC102B, USP15, NDUFS7, POLR2G, GLRB, TTC31, DHPS, NCAPD3, IP6K3, TNFRSF14, SLC25A25, SRC, IFT172, SECISBP2, C8orf82, GPC1, MMP28, UBP1, EDRF1, RBPMS, SEM1, CYTH2, MSL3, LZTR1, RCBTB2, SOBP, DYNC1H1, MID1IP1, SNRNP70, SIRT5, MXRA8, POGK, SSH2, FANCG, TUBB6, DHX15, MAP4K4, TRAM1, TMEM97, ENTREP3, LARP6, SIAH1, CLEC2B, CLEC16A, NEMP1, WDR20, PRKRA, STT3A, IRF2BP2, MSI2, LAMA2, RXRB, LUZP1, RPL8, COX7A2L, IL11RA, IGFBP3, SNX3, HAT1, TMEM63A, TP53INP1, MOCS2, FRMD6, QTRT2, SYDE1, TMEM260, LAMA3, CRLF1, GPR161, STARD5, DTNA, HOXA9, EPB41, CHID1, TMEM168, SRP14, HSPBAP1, AK4, ITFG1, RPS29, GCSH, SNRNP27, CYGB, MIA3, HPCAL1, SBNO2, FAM168B, REX1BD, PLEKHG4, TMEM164, PTPN13, COX7A2, TBC1D8B, PRKD3, SMYD4, SLC7A8, WWP2, MKNK2, ABLIM3, GATAD2A, RPS24, UBE2K, CTIF, PSMC2, CDC14B, HINT1, EGLN1, CERS5, ZNF550, NAXE, PDIA3, METTL8, APP, HSPA4L, IFIT3, CCNE2, TRAK1, NHLRC3, FASTKD2, MEAF6, NONO, CITED2, VPS37A, NFATC2IP, RAD9A, KMT5A, TCF25, CDC27, HERC5, MYSM1, USP21, ALAD, REV1, RNF130, CLK1, CZIB, CPAP, TKT, SYTL2, E4F1, CHD2, CXXC1, CCPG1, PEX11A, GPAM, GNB4, B4GALNT1, LUM, SUOX, NDRG1, TNK2, MACF1, MRPS27, USP48, CCN1, CDH11, HNRNPUL1, SANBR, SHROOM3, UBE3C, POLR1A, COG1, TARDBP, ATP2B4, CCDC74A, DOLPP1, ATP5MC2, PPARA, BZW1, FCGRT, AP4B1, MED12, VMP1, AZI2, TET2, TIMM8B, NARF, PTCD2, SERPINB6, ARL6IP6, AKIP1, EIF3F, RBBP6, ZDHHC3, ANKRD30B, MTCH1, DHRS4L2, LMO7, C6orf132, UHRF1, NSUN2, LHPP, U2AF2, VCAN, GABRE, MAP3K14, STX10, PLAGL1, RNF157, RPL30, SLC30A6, EME2, VIT, TJP1, EDNRB, RANBP3L, STS, PDSS2, CLDN11, FAHD2B, ANKRD29, PRPF38A, QTRT1, CLN5, GAB1, EIF3A, FUS, CES2, FDFT1, ICE2, ACACA, COL15A1, PPP4R3B, SPOCK1, HNRNPR, SETD5, PTEN, TTC5, POSTN, CISD3, KAT6A, RCC1, DDX5, CLASRP, IBTK, GBA2, GDNF, ZNF200, SEPTIN8, RGL1, GRPEL1, SIPA1L1, SERP1, PLA2G2A, TRIB2, ADGRA3, ARHGAP12, RPS6, PCOLCE, SLC25A16, STARD13, CLMN, ERVK3-1, NOTCH2NLA, LMO4, ADAM32, RPL35A, VIRMA, POM121C, TTPAL, MED28, TGIF2, BAIAP2, TGFBR3, PPIA, STT3B, GNL3, IRX2, ZNF398, TYMS, LETMD1, MRPL28, ISCU, SSPN, CAPRIN2, FBLN2, CCNY, UBXN2A, CFB, PCDHGA6, JAK1, ETFB, SUN2, YWHAQ, SLC39A14, PRDX6, RPL13A, PDE12, RPL9, YBX1, ZFAND6, ZNF76, BCKDHB, CLIP1, TNC, HAUS5, RBM12B, PAQR7, C1R, PARP6, PLEKHH3, SARS1, MPST, CAPZA2, HOXA11, FAM161A, ARHGEF6, TAOK2, MGA, NPC1, RBM19, TPST2, RNF170, GBP3, SIRT1, ZNF440, NAP1L1, TMEM8B, ERGIC3, KIAA0586, LIMA1, FIBP, SAV1, OPTN, HSBP1, HOXB6, DDAH2, TEPSIN, RPL6, SPART, LANCL1, RFT1, MAPK3, GNAS, RALBP1, PCGF2, RNASEK, MAP3K2, ZNF783, RALGAPA1, CDH13, MRPS18C, DLG3, WRAP73, HAUS4, LAPTM4B, GIGYF1, CLIC6, RAPGEF5, CLPP, ANXA6, MRC2, WDR53, SORBS3, RANGAP1, SEC31A, HYOU1, EMC10, SLMAP, CUL4B, MTHFD2, GET4, PEX16, NLRP1, NEK4, PRPF40B, RAPGEF2, LTB4R, MAP3K7CL, FUZ, PLPP5, LIMK2, INTS3, ATXN2, MLXIPL, VCP, TMEM165, POLG2, SMPD4, AQP7, PRR12, MTHFD1L, GCNT1, EWSR1, JTB, PFKFB3, CARD19, NAGA, MTDH, PABPN1, P3H3, ARIH2, ANAPC4, KSR1, ELMO2, RPL21, CSNK2A2, LIPA, GLIS3, ARHGEF12, LDHD, MTA1, RIOK2, DDIT3, CDV3, ATF4, PHYHD1, PCGF5, GTF3A, LAMB1, TGFB2, ZBTB4, HTRA3, CEP104, GGNBP2, MEGF8, CKB, ADCY4, NME4, VCL, MCRIP2, OTUB1, SBSN, SLTM, FBXO3, BTF3L4, CAPN2, PSMC3, TXNIP, RCAN1, SPPL2B, LARS2, TIGAR, HIVEP2, TRA2B, MAF1, VIM, RACK1, EIF4A2, TTC17, EIF3C, FNBP1L, RPL23, PCBP2, PSMD1, SYNE2, FBXW11, SLC12A6, ACSL5, NT5C2, SPARC, SSBP3, NCOA7, ITPKA, RMI1, DUS1L, VPS26A, DSTN, RPUSD1, POLG, SLC41A3, UGP2, ARHGEF1, HIC1, KLC1, TPM3, SMURF2, HDLBP, DEK, GABARAPL1, HS1BP3, SPTLC3, RECQL5, SNED1, THNSL2, PTRH2, USP5, CALCOCO1, TRAPPC2L, MATCAP1, ELOVL6, ARID1B, PEX19, MSH3, DCBLD2, CD164, OGG1, RCBTB1, ATXN2L, NDUFA7, SGCD, WARS1, SQSTM1, GALNT1, USP13, NUDT2, NUP50, BCL2, HDDC3, ATG14, RPL11, GTF2IRD2, VPS54, MAPK9, PIGW, GXYLT1, CCNT1, SS18, SLC22A5, ADAMTS2, TAB2, TMEM120A, IFFO1, ST7, DLC1, RYK, RPS6KA4, MED8, ZCCHC8, RFNG, OXR1, HSF1, MANEA, JPT1, NFYB, TSPAN14, CGREF1, MLH3, IL6ST, TAF8, PRRC2C, AIG1, KMT5B, NSRP1, TPRA1, CD63, MLPH, BBS9, ABI3BP, RPA3, AGPAT5, UBA1, MTRF1, SLC6A15, ZFYVE21, WNT5A, MOCS1, SPATS2L, THOC1, TPM1, HP1BP3, HTRA1, EIF3M, CA5B, TBK1, MZT2B, FASTKD1, ADCY6, ERBB2, VAPA, GEMIN6, ERMARD, ZNF195, ABCA8, LTBP1, TMED7-TICAM2, WDHD1, APAF1, FBXL20, RPL13, AAK1, FMNL2, PRMT2IP, TP53BP1, ABHD5, SDAD1, HYPK, NGLY1, LMNB1, SQLE, LRRFIP2, BAZ2A, DIXDC1, TCFL5, CSTPP1, HNRNPD, PRUNE1, CRTAP, LRP10, TEAD1, RBBP7, FBXO4, PNPT1, FKBP1A, SP3, PTBP2, MALT1, PDCD11, INTU, PPT2, ZNF133, UBE2I, DPP3, WDR27, WDR33, CHEK2, RPS23, DCAF8, TRIR, BTG1, RHBDD2, PRR14, EIF5, BTAF1, RPL31, PIGV, ZNF514, ZNF501, VPS13B, ZNF138, TJAP1, NSMCE4A, CCDC50, HBP1, HADHA, ZNF726, TXLNA, C1orf174, FBXO25, AMD1, FADS3, AKAP12, FAM219B, CENPV, HECTD4, NBPF1, TBX2, RBIS, RPL28, MSH6, POLA2, DNAJB11, RAB34, RGMB, DYNLT1, ARPC2, LIN9, FAM234A, CPZ, PLEKHM1, NDUFS1, CDK16, PFN1, CYB5R5, CALU, BAG6, KCNG1, NXPE3, NUP62, ASTN2, OGFRL1, SEC62, UHRF2, ATP5IF1, CHD9, DPAGT1, CD47, PIGL, NRF1, CEPT1, NPTN, ERBIN, TBC1D24, ERLEC1, CANX, PCDHGB6, RPS9, CFH, RPS27L, MICAL1, AP2B1, NOMO3, RPF2, TBC1D15, IFNAR1, MMS22L, ATP1A1, HECW2, KIAA1549L, QARS1, ACBD6, RSBN1, ANKLE2, LRRC28, SGTA, SRSF5, ZC3H11A, RPL19, RHBDF1, TACC1, HSPB8, ENG, ALKBH5, PNPLA2, TSTD2, PITRM1, BDH1, ATP2A2, ZNF594, DDB2, DPY19L3, TRPS1, CBFA2T2, SUGT1, BCAS3, OSBPL1A, ADGRB2, SARNP, ZZZ3, ZNF384, CCNL1, MYDGF, PCNP, STX5, LTBP2, SLIT3, AFAP1, THTPA, LRRK1, GNL3L, DHX36, LDB2, WRN, PSAP, KLHL21, ATP5PD, MVD, ZNF320, NCOA6, NAPRT, FOXN3, LYRM4, RRM2, RPS3, TEX30, BCL2L2-PABPN1, ARHGAP26, STAT1, L3HYPDH, HNRNPU, MEX3D, ITGA7, ERAP2, XBP1, EZR, RAB4B, PLAT, LRBA, TXNRD1, SLC39A13, HEXD, ZFY, ST6GALNAC6, BRWD1, STMN1, RPP14, KCNMA1, RFX5, IFT27, CYB5A, GTF2A2, PNISR, ENC1, HDAC7, SAT1, PRR5, COPS7B, WASHC2C, TLN1, SLC39A7, PPAN, UCHL5
Column: mmc4.xlsx-Table_S3C-Differential_alternative_splicing_gene-level_statistical_testing
Caption: the hypothesis that HOTAIR regulates alternative splicing in GSAT. Isoforms exhibiting differential transcript usage (**Table S3**)  Table S3. Alternative splicing(A) Event-level differential alternative splicing between shControl and shHOTAIR cells identified by SUPPA2 (lower-bound change in PSI > 0.1). (B) Differential transcript usage statistical testing. (C) Differential alternative splicing gene-level statistical testing. (D) Overrepresentation analysis using gProfiler online g:GOSt

Paper: PMC10073411
